Paper: PMC6278184
Source: Rummagene, which extracts columns of genes from supplementary tables. Genes are given as human symbols even where the study used another organism, and not in the table's order.

Column: CMJ-131-2886.nxml--TF
Caption: (Benjamini-Hochberg adjusted P value <0.05) in Early versus Ctrl and Late versus Early, respectively [**Supplementary Table 3**]  Important TFs with high TED scoresEarly versus CtrlSTAT2IRF9IRF5TAF12TAF6TAF9IRF1IRF3IRF7TFAP4Late versus EarlyNFKB2
Genes (11): IRF1 IRF3 IRF5 IRF7 IRF9 NFKB2 STAT2 TAF12 TAF6 TAF9 TFAP4
